Gene lists read by software from the paper's tables and supplementary files (Rummagene). Names were converted to human gene symbols, whatever the organism studied; row order is not kept.

Genes (20): ATM, EGFR, FBXW7, HIF1A, HSPA5, JUN, KEAP1, KRAS, MAPK1, MAPK14, MAPK3, MTOR, NFE2L2, NRAS, PIK3CA, RB1, SIRT1, SRC, TLR4, VEGFA
Column: 41598_2022_Article_23730.nxml--MCC
Caption: DE-FRGs was based on the STRING database and results were visualized using Cytoscape (Fig. **2**)  The top 8 hub genes and their functionsVEGFAATMPIK3CAEGFRKRASMAPK3MAPK14SRC

Genes (20): ATM, BRD4, CAV1, CD44, EGFR, FBXW7, KRAS, MAPK14, MAPK3, NF2, NOX4, NRAS, PIK3CA, RB1, SRC, TXNIP, VEGFA, WIPI1, YWHAE, ZEB1
Column: 41598_2022_Article_23730.nxml--DNMC
Caption: DE-FRGs was based on the STRING database and results were visualized using Cytoscape (Fig. **2**)  The top 8 hub genes and their functionsVEGFAATMPIK3CAEGFRKRASMAPK3MAPK14SRC

Genes (20): ATG7, ATM, CAV1, EGFR, HIF1A, HSPA5, JUN, KEAP1, KRAS, MAPK1, MAPK14, MAPK3, MTOR, NFE2L2, PIK3CA, SIRT1, SRC, TLR4, TXNRD1, VEGFA
Column: 41598_2022_Article_23730.nxml--MNC; 41598_2022_Article_23730.nxml--Degree
Caption: DE-FRGs was based on the STRING database and results were visualized using Cytoscape (Fig. **2**)  The top 8 hub genes and their functionsVEGFAATMPIK3CAEGFRKRASMAPK3MAPK14SRC

Genes (20): ATM, CAV1, EGFR, FBXW7, HIF1A, HSPA5, JUN, KEAP1, KRAS, MAPK1, MAPK14, MAPK3, MTOR, NFE2L2, PIK3CA, RB1, SIRT1, SRC, TLR4, VEGFA
Column: 41598_2022_Article_23730.nxml--EPC
Caption: DE-FRGs was based on the STRING database and results were visualized using Cytoscape (Fig. **2**)  The top 8 hub genes and their functionsVEGFAATMPIK3CAEGFRKRASMAPK3MAPK14SRC

Genes (20): ATG7, ATM, CAV1, EGFR, HIF1A, HSPA5, JUN, KEAP1, KRAS, MAPK1, MAPK14, MAPK3, MTOR, NFE2L2, PIK3CA, SIRT1, SRC, TLR4, VEGFA, XBP1
Column: 41598_2022_Article_23730.nxml--Closeness
Caption: DE-FRGs was based on the STRING database and results were visualized using Cytoscape (Fig. **2**)  The top 8 hub genes and their functionsVEGFAATMPIK3CAEGFRKRASMAPK3MAPK14SRC

Genes (8): ATM, EGFR, KRAS, MAPK14, MAPK3, PIK3CA, SRC, VEGFA
Column: 41598_2022_Article_23730.nxml--Overlap; 41598_2022_Article_23730.nxml--Gene_Symbol
Caption: DE-FRGs was based on the STRING database and results were visualized using Cytoscape (Fig. **2**)  The top 8 hub genes and their functionsVEGFAATMPIK3CAEGFRKRASMAPK3MAPK14SRC

Paper: PMC9637192
